Source: Rummagene, which extracts columns of genes from supplementary tables. Genes are given as human symbols even where the study used another organism, and not in the table's order.

Genes (11): ALDH1A1, CPSF1, IL36B, MCTP1, MLF1, NKAIN2, PASK, PAX8, PTGES, RGS3, UCKL1
Column: v1.xml-TABLE_2-Gene

Genes (12): ATP6V0E2, CCT5, ETV7, GANC, GSDMA, KLHDC8A, MEAK7, PCDHGA1, RRP36, RWDD3, TRAPPC8, UBAP1
Column: v1.xml-TABLE_3-Gene

Paper: PMC13782191
